Paper: PMC10259871
Gene lists read by software from the paper's tables and supplementary files (Rummagene). Names were converted to human gene symbols, whatever the organism studied; row order is not kept.

Column: nihms-1895858.nxml--Antibody_Target; nihms-1895858.pdf-1-Antibody_Target
Caption: blocked with 1.5% normal goat serum, followed by incubation with primary antibodies listed in **Table 1**  List of antibodies used for immunostainingCK18CK19AlbuminVIMCD31ARG1CYP2A6ASS1HALGSCYP2E1Hu MitochondriaECADBCATCYP3A
Genes (10): CYP2A6, ASS1, PECAM1, ARG1, CDH1, HAL, CYP3A4, VIM, KRT19, CYP2E1
